Gene lists read by software from the paper's tables and supplementary files (Rummagene). Names were converted to human gene symbols, whatever the organism studied; row order is not kept.

Genes (256): AHR AKNA AR ARID3B ARID5A ASCL2 ATF5 ATOH8 BACH1 BACH2 BATF BCL11B BCL6 BHLHE40 BMAL1 BMAL2 BNC1 BNC2 CEBPA CEBPB CREB1 CREB3L1 CREM CSRNP1 DDIT3 DLX3 E2F5 EBF4 EGR1 EGR2 EGR3 EHF ELF1 ELF3 ELF4 ELK3 EOMES EPAS1 ESR1 ETS1 ETV3 ETV6 ETV7 FLI1 FOS FOSB FOSL1 FOSL2 FOXA1 FOXA2 FOXC2 FOXL2 FOXN2 FOXO1 FOXO3 FOXP1 FOXP2 FOXP3 FOXQ1 GATA2 GATA3 GATA4 GATA6 GFI1 GLI3 GRHL1 GRHL2 GRHL3 GTF2B GTF2I GTF2IRD1 HBP1 HES1 HES2 HES4 HHEX HIC1 HIVEP1 HLX HMGA2 HOXA3 HOXA9 HOXB7 IKZF1 IKZF3 IRF1 IRF2 IRF4 IRF5 IRF6 IRF7 IRF8 IRF9 IRX2 IRX3 IRX5 ISL1 JUNB JUND KLF13 KLF2 KLF3 KLF4 KLF5 KLF6 KLF7 KLF9 L3MBTL3 LEF1 LTF LYL1 MAF MAFB MAX MBD2 MBD4 MECOM MEF2A MEF2C MEIS1 MEIS2 MITF MLXIPL MSC MSX1 MSX2 MTF1 MXD1 MYC NCOA2 NCOA3 NFATC1 NFATC2 NFATC3 NFE2 NFE2L3 NFIL3 NFKB1 NFKB2 NPAS2 NR1H2 NR2F2 NR2F6 NR3C1 NR4A2 NR4A3 NRF1 ONECUT2 OSR2 OVOL1 PAX6 PAX9 PBX1 PBX4 PCGF2 PHF21A PLAGL1 PLSCR1 POU2AF1 POU2F2 PPARD PRDM1 PROX1 PRRX1 PRRX2 RARA RARB RBPJ REL RELB RFX5 RORA RUNX1 RUNX2 RUNX3 SALL1 SATB1 SCMH1 SCML4 SIX5 SMAD1 SMAD5 SMAD9 SNAI2 SNAI3 SOX13 SOX15 SOX18 SOX2 SOX7 SOX9 SP100 SP110 SP140 SP140L SP5 SP6 SPI1 SPIB SREBF1 STAT1 STAT2 STAT3 STAT4 STAT5A STAT5B STAT6 TBX18 TBX2 TBX21 TBX3 TCF7 TCF7L1 TEAD1 TEAD3 TEAD4 TET2 TFAP2A TFAP2C TFEB TFEC TIGD2 TP73 TRAFD1 TRPS1 TWIST1 TWIST2 USF1 VDR ZBED3 ZBTB1 ZBTB17 ZBTB32 ZBTB48 ZBTB49 ZBTB7A ZEB1 ZEB2 ZHX2 ZNF101 ZNF117 ZNF217 ZNF267 ZNF276 ZNF331 ZNF350 ZNF366 ZNF394 ZNF438 ZNF462 ZNF467 ZNF586 ZNF641 ZNF683 ZNF746 ZNF75D
Column: fonc-12-887244.nxml--IRTF
Caption: frequencies of TTN, TP53, LRP1B, DNAH5, CSMD1, SYNE1, ZFHX4, OBSCN, and FAT4 (chi-squared test; **Table 6**)  Differential mutation analysis of the top 20 genesTTNTP53LRP1BDNAH5CSMD1SYNE1ZFHX4OBSCNFAT4HMCN1KMT2DCSMD3RYR2FLGPCLOMUC16SPTA1FAT3ARID1APIK3CA

Genes (20): ARID1A CSMD1 CSMD3 DNAH5 FAT3 FAT4 FLG HMCN1 KMT2D LRP1B MUC16 OBSCN PCLO PIK3CA RYR2 SPTA1 SYNE1 TP53 TTN ZFHX4
Column: fonc-12-887244.nxml--Gene

Paper: PMC9152319
